Gene lists read by software from the paper's tables and supplementary files (Rummagene). Names were converted to human gene symbols, whatever the organism studied; row order is not kept.

Genes (24): KNG1 ALDOB MT1H SLC13A3 KLK1 CALB1 FXYD4 SERPINA5 SOST ATP6V1G3 PLG TMEM213 AQP2 ALB MT1G NPHS2 FABP1 UMOD AFM GCGR RHCG ATP6V0A4 SLC12A1 LHX1
Column: 12943_2016_Article_495.nxml--Downregulated_in_cancer
Caption: by other researchers before - with an independent validation cohort of ccRCC (n = 5**2**)  Expression differences of selected mRNA in the validation cohort identified using qPCRmeanSLC6A3NPTX2TNFAIP6NDUFA4L2ENPP3FABP6SPINK13FXYD4SLC12A1KNG1NPHS2SLC13A3GCGRPLG

Genes (23): CYP2J2 KISS1R TNFAIP6 NNMT C3 HK2 CDCA2 SLC17A4 FABP7 SPINK13 ANGPT2 ANGPTL4 EGLN3 GPR15LG COXFA4L2 ENPP3 COL23A1 CA9 CD70 FABP6 HILPDA NPTX2 SLC6A3
Column: 12943_2016_Article_495.nxml--Unnamed_3

Genes (14): FABP6 SPINK13 COXFA4L2 SLC12A1 PLG SLC6A3 SLC13A3 FXYD4 ENPP3 KNG1 TNFAIP6 GCGR NPHS2 NPTX2
Column: 12943_2016_Article_495.nxml--mRNA

Paper: PMC4736613
